Paper: PMC4930123
Gene lists read by software from the paper's tables and supplementary files (Rummagene). Names were converted to human gene symbols, whatever the organism studied; row order is not kept.

Column: tp2015144a.nxml--Associated_gene_name
Caption: and HOXB was also identified in our microarray-based discovery study of the ASD patients (**Table 3B**)  Differential expression of mRNAs encoded by autistic genesHOXA1HOXA4HOXB2HOXB4HOXB8
Genes (12): BARX1, BDNF, DLX6, DMD, HMBOX1, HOXA13, HOXA6, HOXB5, HOXB6, HOXD1, PKNOX2, SHANK2

Column: tp2015144a.nxml--Gene_symbol
Caption: and HOXB was also identified in our microarray-based discovery study of the ASD patients (**Table 3B**)  Differential expression of mRNAs encoded by autistic genesHOXA1HOXA4HOXB2HOXB4HOXB8
Genes (5): HOXA1, HOXA4, HOXB2, HOXB4, HOXB8
